Paper: PMC5576364
Gene lists read by software from the paper's tables and supplementary files (Rummagene). Names were converted to human gene symbols, whatever the organism studied; row order is not kept.

Column: npjgenmed201636-s2.xls-S1-Unnamed_1
Caption: Click here for additional data file
Genes (128): DCLK1, DAPK3, CPEB4, GRIN1, SMARCA4, PC, CNOT3, FZD8, NAB2, SLC8A2, ASXL3, PI4KA, ABR, ZNF777, KCNMA1, PRPF6, CACNA1A, ULK1, PRPF19, ANK2, UBTF, ATP2A2, PIK3CD, TBL1X, ATP2B2, LGR6, ABHD17B, MYH9, GNAS, H3-3B, ACTB, DAZAP1, ACTG1, ILF3, HIC1, TUBA1A, NIPA1, RNF19B, RABGAP1, MYH7, RAP1A, TMEM63B, TENM4, GABBR2, PRPF8, EGFR, JARID2, U2AF2, BCL11B, EEF2, SCAP, ACTL6B, FLNA, L1CAM, GCN1, GNA11, IL1RAP, ATP1A2, UBE4B, MFHAS1, CFB, PDE2A, SYT11, TNFRSF1A, PABPC1, CR1, RIC1, NALCN, ZBTB17, NFIA, KCNJ4, PLXNA1, RPS15A, MCOLN1, ZNF652, CRAMP1, HSPA8, UBE2I, DLGAP1, GON4L, ADCY1, PRKCG, OSBPL2, MARK2, SF3A3, ACACA, MTCL2, ZBTB18, NLGN4X, TSC1, H3C2, CACNA1I, ATP1A3, EPHA4, SMARCA2, KCTD13, ZNF521, UBE2Q1, ANK3, RNF40, HCN2, TFAP2A, ATP6V0C, DNMT1, GABRB3, MAP2K7, WDFY4, TRIO, DOT1L, MAU2, SF3A2, SCN3A, CELF2, KCNC1, THRA, CDC42BPB, SCN2A, UNC13A, HSP90AB1, ZBTB34, TLE3, CLASP2, MTA1, PPFIA3, BANP, TUBB4B, BRSK2, SYNGAP1

Column: npjgenmed201636-s2.xls-S2-Unnamed_1
Caption: Click here for additional data file
Genes (187): TXNL4A, CFL1, SRSF1, RTL8C, GNG3, TMEM35B, ACTA2, TOMM6, HSPE1, TMEM158, SP9, H3-3B, RPS4X, H2AZ1, FAM219A, MAPK1, ANKRD34C, PQBP1, H3-3A, PTMS, NUDT21, ARF1, RPL30, SPTSSA, AEBP2, ZDHHC9, UBE2D2, TUBB2B, RPS21, PHYHIP, MAP2K1, TMSB10, TSN, CSTF3, RPL27A, HMGA2, FZD8, CSNK1A1, PCBP1, PHF5A, RPS26, KRTAP4-7, CAMK2A, ACTG1, SDHAF1, ZMAT2, CSNK2A1, RPS23, GNAZ, HBA1, CBLN4, RPS15, RDH10, SUMO3, ARF3, EIF1, UBE2L3, CALM2, TLE5, ARL8A, RPS9, SRSF3, OST4, SNU13, UBL3, PURA, NRF1, ATXN7L3B, UBALD2, KLHL15, XPO1, PRPS1, ACTA1, TOMM20, H3C3, PHOX2B, YWHAZ, TNPO2, AGAP5, SLC8A2, NOVA2, USP7, H3C11, EIF3I, NUTF2, PUF60, YPEL2, UBE2QL1, CALM3, MTPN, ZNF706, TUBA1A, RPS28, PSMD14, SNRPG, ETF1, TUBB3, ARF4, EIF4A2, SOD1, PPP3R1, RPL38, PPIA, TRIQK, UBE2H, VAMP2, YWHAG, PPP1CA, MEF2C, SNRPD1, ELOC, RHOB, PSMA7, ARF6, CYRIB, H2AC8, EIF4E, UBE2K, RAB35, RPS2, KLF16, CDKN1C, EEF1A2, ERG28, NR2F2, AGO2, ERH, NAA10, BEAN1, GRIN1, FOXL2, AP2S1, PDIK1L, ACTL6B, UBC, RAB2A, ATP6V0C, CUL3, RAC1, RPL39, SSU72, VCP, KCNK12, TIAL1, FAM174C, LOX, AP2M1, H4C3, CRH, SEC61G, NRARP, ACTC1, MOB1A, ZBTB7A, OLIG1, CNIH1, H3C2, DDX3X, UBE2I, EIF1AX, RHOV, ACTB, RHOA, H2AC25, NIPA1, CDC42, PRPF8, SUMO2, HMGB3, SKP1, NAA38, PPP1CC, HRK, NCBP2, CCDC71L, TP53I11, GAS1, TUBA1B, MTCP1, PCGF3, SMARCB1, MRAS, TUBB4B, PABPC1L2A, SHISA7, RPS15A, TUBB

Column: npjgenmed201636-s2.xls-S4-Unnamed_1
Caption: Click here for additional data file
Genes (17): SEPTIN7, DLX6, RBM4B, PPP1R7, DYNC1H1, TAF4, MRPL10, GPD1L, MATK, NNMT, CORO2B, AGER, DIP2C, ARF1, SOD1, CYBRD1, PRSS1

Column: npjgenmed201636-s2.xls-S6-Unnamed_3
Caption: Click here for additional data file
Genes (9): CFAP46, TAF4, LRRFIP2, OSBPL5, MRPL28, ARF1, MOCOS, KRT76, TCIRG1
